Gene lists read by software from the paper's tables and supplementary files (Rummagene). Names were converted to human gene symbols, whatever the organism studied; row order is not kept.

Genes (223): ACAN, ACHE, ADAM10, ADAM17, ADAM9, ADAMTS1, ADAMTS10, ADAMTS13, ADAMTS14, ADAMTS15, ADAMTS16, ADAMTS17, ADAMTS18, ADAMTS19, ADAMTS2, ADAMTS20, ADAMTS3, ADAMTS4, ADAMTS5, ADAMTS6, ADAMTS7, ADAMTS8, ADAMTS9, AGRN, AMELX, AMTN, ANG, BCAN, BGN, CCDC80, CD151, CD44, CERT1, COL12A1, COL13A1, COL14A1, COL15A1, COL17A1, COL18A1, COL28A1, COL2A1, COL4A1, COL4A2, COL4A3, COL4A4, COL4A5, COL4A6, COL5A1, COL6A1, COL6A2, COL6A3, COL7A1, COL8A1, COL8A2, COL9A1, COL9A2, COL9A3, COLQ, CSPG4, CST3, CTSA, CTSB, CTSD, DAG1, DCC, DCN, DDR1, DDR2, ECM1, EFEMP1, EFEMP2, EGFL6, EGFLAM, EVA1A, EVA1B, EVA1C, FBLN1, FBLN2, FBLN5, FBN1, FBN2, FBN3, FGF9, FMOD, FN1, FRAS1, FREM1, FREM2, FREM3, GPC1, GPC2, GPC3, GPC4, GPC5, GPC6, HAPLN1, HAPLN2, HMCN1, HMCN2, HSPG2, ISLR, ITGA1, ITGA10, ITGA2, ITGA2B, ITGA3, ITGA4, ITGA5, ITGA6, ITGA7, ITGA8, ITGA9, ITGAM, ITGAV, ITGAX, ITGB1, ITGB2, ITGB3, ITGB4, ITGB5, ITGB6, ITGB7, ITGB8, LAD1, LAMA1, LAMA2, LAMA3, LAMA4, LAMA5, LAMB1, LAMB2, LAMB3, LAMB4, LAMC1, LAMC2, LAMC3, LOXL1, LOXL2, LOXL4, LUM, MATN1, MATN2, MATN4, MEGF6, MEGF9, MEP1A, MEP1B, MMP1, MMP14, MMP17, MMP2, MMP21, MMP26, MMP7, MMRN2, MPZL2, MUSK, NELL1, NELL2, NID1, NID2, NPNT, NTN1, NTN4, OGN, OPTC, P3H1, P3H2, PAPLN, PHF13, PODN, POSTN, PTN, PTPRF, PXDN, PXDNL, RECK, ROBO1, ROBO2, ROBO3, ROBO4, RPSA, SDC1, SDC4, SEMA3B, SERPINF1, SLIT1, SLIT2, SLIT3, SMC3, SMOC1, SMOC2, SPARC, SPARCL1, SPOCK1, SPOCK2, SPOCK3, SPON1, SPON2, TENM1, TENM2, TENM3, TENM4, TGFB2, TGFBI, THBS1, THBS2, THBS4, TIMP1, TIMP2, TIMP3, TINAG, TINAGL1, TLL1, TNC, UNC5A, UNC5B, UNC5C, UNC5D, USH2A, VCAN, VTN, VWA1
Column: mmc1.txt--Unnamed_0
Caption: Multimedia component 1

Genes (79): ADORA2A, BTLA, BTN2A1, BTN2A2, BTN3A1, BTNL3, BTNL9, CD160, CD209, CD226, CD27, CD274, CD276, CD28, CD40, CD40LG, CD47, CD70, CD80, CD86, CD96, CEACAM1, CTLA4, HAVCR2, HLA-A, HLA-B, HLA-C, HLA-DMA, HLA-DMB, HLA-DOA, HLA-DOB, HLA-DPA1, HLA-DPB1, HLA-DQA1, HLA-DQB1, HLA-DRA, HLA-DRB1, HLA-DRB3, HLA-DRB4, HLA-DRB5, HLA-E, HLA-F, HLA-G, ICOS, ICOSLG, IDO1, KIR2DL1, KIR2DL2, KIR2DL3, KIR2DL4, KIR2DL5A, KIR2DL5B, KIR2DS1, KIR2DS2, KIR2DS3, KIR2DS4, KIR2DS5, KIR3DL1, KIR3DL2, KIR3DL3, KIR3DS1, LAG3, LGALS9, PDCD1, PDCD1LG2, PVR, SIRPA, TDO2, TIGIT, TNFRSF14, TNFRSF18, TNFRSF4, TNFRSF9, TNFSF14, TNFSF18, TNFSF4, TNFSF9, VSIR, VTCN1
Column: mmc2.txt--Unnamed_0
Caption: Multimedia component 2

Paper: PMC10556786
